Paper: PMC11761764
Source: Rummagene, which extracts columns of genes from supplementary tables. Genes are given as human symbols even where the study used another organism, and not in the table's order.

Column: 13075_2025_3480_MOESM1_ESM.docx-1-Gene
Genes (249): TMEM184B SLC35E4 ISM2 PAPPA SEMA7A ADAMTS1 HMGA2 GPC5 FADS2 PAFAH1B3 AEN TMTC1 CDK5 FNDC4 CNTFR TMEM200A BDKRB1 MYOC WSB2 GALNT17 TMEM116 ADM2 LOXL3 RIN1 ZNF345 ARSI AGBL3 SIK2 ZNF346 CIMIP6 TMTC2 EXTL3 CENPC IER3 IGFBP3 WWOX POMGNT1 TSPYL4 HMGA1 NACC1 SLC39A11 CPAMD8 TUBB6 WNT9A SERPINE1 NTRK2 SCGB1D2 NKIRAS2 IGFBP5 ASPRV1 VXN PLAUR POMT2 DIRAS3 TMEM190 TNP1 PDGFA PGAP6 KBTBD12 LOXL2 HTRA1 NTF3 FAXDC2 EBP ZNF185 ALDH1L1 HPCAL4 DIRAS1 TRIM29 CMIP TMEM59L WSCD2 PLEK2 ZNF566 KCNJ6 CFH GFRA2 TPRG1 DNER IGFBP1 GNPNAT1 FRZB DYNC1I1 CA9 CCDC71L TGFBR3 SOX11 BMP2 P3H2 HERC5 RRM2 PRKG1 NFIB PFKFB3 SPRED3 RARRES1 RFLNB DKK3 NGF TNRC6C LMO3 TGM2 BMP6 ITGB6 UCN2 TTC9 ENHO SERPINE2 RASGEF1B ERFE P2RY6 SLC47A1 PTGIS CHPF2 TROAP ABCF1 SPINK1 CRB1 ACADL CYTL1 DBNDD1 OSCAR MRAP2 SCIN TNFSF11 GVQW3 PHF19 APCDD1L COL5A1 PADI4 TREM1 TFDP2 FAM13A CLIC6 RABIF SIDT2 ANGPTL4 DGKA TFPI2 DOK1 PFKFB4 MTHFD2L FERMT1 KRT17 FBXL2 AOC3 CCL20 KPNA2 DCLK1 SNAP25 IGFBP4 COL7A1 CENPM OSBPL1A DNAJC22 PDZD4 ASIP DPY19L2 AEBP1 TMEM237 BIRC5 ZNF226 DNAI1 LPCAT1 TOMM40L LAMB3 C1QL1 STK32A BLM FAM149A ALDH5A1 ADAMTS14 EFNB3 IKBIP ZNF589 ST6GALNAC5 COL6A3 APOD KCNN4 UBE2S HAPLN3 EPB41L1 PRKAG2 TTLL12 INHBA ZNF506 ATP6V0B FSTL3 DUSP4 IQGAP3 ZNF474 THSD4 SMOX ESR1 RIPK4 STK32B TNC NDRG2 WNT7B CALCR SPTLC2 CTTNBP2 NOTUM LRRC8C TP53 BMP1 HOMER3 TIMP1 PHLDA2 LPIN1 ACOT7 KIAA1671 PIK3IP1 SIGIRR DRGX SYT11 UST MPPED1 S100A2 ACSF2 TNFRSF12A PITPNM3 NELFCD PTGES COL15A1 UNC5C ZNF704 CRTC3 MAPKAPK2 KIF5A CLCF1 DGKI NFIA JADE1 CYP4V2 NEDD4L PNP TRAF1 WNT1 RERG CDH6 CDCA5 LIF TGFBI CPM CPNE4 SMIM32 NLGN4X NRP2

Column: 13075_2025_3480_MOESM1_ESM.docx-1-Ensembl_ID
Genes (250): GNPNAT1 ADAMTS14 TROAP KCNJ6 SIK2 UBE2S SLC35E4 IER3 C1QL1 GFRA2 LRRC8C UNC5C IGFBP1 APCDD1L PDGFA ABCF1 FBXL2 OSCAR AEN IGFBP4 HMGA2 WNT7B SIGIRR OSBPL1A LIF RABIF STK32A KCNN4 TNP1 CLCF1 ESR1 AEBP1 GPC5 KRT17 NFIB DNER S100A2 SERPINE1 LPIN1 TMEM200A CALCR KBTBD12 ZNF185 IGFBP5 RRM2 CDK5 RFLNB HMGA1 TMEM237 SEMA7A TMEM184B SCGB1D2 SPINK1 BLM CYTL1 LOXL3 DUSP4 RERG UCN2 UST FAXDC2 TNFSF11 MPPED1 RASGEF1B NTF3 WSB2 WNT9A MTHFD2L PHF19 NELFCD FRZB DGKI TNFRSF12A FAM13A PRKG1 INHBA CPAMD8 ALDH5A1 IKBIP PIK3IP1 TNRC6C HPCAL4 PFKFB3 HTRA1 MRC2 CRB1 NRP2 MRAP2 PLAUR CCL20 PDZD4 LMO3 FSTL3 GVQW3 KIAA1671 TMEM59L SIDT2 SPRED3 DNAJC22 DCLK1 TFDP2 EFNB3 VXN CIMIP6 DNAI1 TGFBR3 SYT11 STK32B ASPRV1 CTTNBP2 HERC5 NKIRAS2 TP53 NACC1 TOMM40L APOD TNC SERPINE2 ADM2 TREM1 DPY19L2 SPTLC2 PTGES POMT2 EXTL3 RARRES1 TFPI2 PHLDA2 CMIP ASIP WNT1 PRKAG2 TUBB6 ZNF704 AGBL3 FAM149A DBNDD1 CLIC6 LPCAT1 TMEM116 ZNF589 ACADL IGFBP3 DIRAS3 NTRK2 DYNC1I1 NFIA FERMT1 CRTC3 TRAF1 CA9 SMIM32 ALDH1L1 NLGN4X RIPK4 AOC3 IQGAP3 TIMP1 TMTC1 CFH ZNF346 NDRG2 KPNA2 ARSI ST6GALNAC5 SCIN TSPYL4 ZNF474 CHPF2 SOX11 PNP NEDD4L BMP6 SMOX DIRAS1 CPNE4 SNAP25 ATP6V0B GALNT17 BIRC5 COL6A3 TRIM29 CDH6 COL7A1 EBP COL15A1 TTC9 ZNF506 EPB41L1 WWOX SLC39A11 TGM2 ACSF2 PGAP6 KIF5A THSD4 COL5A1 ZNF226 PITPNM3 CPM DOK1 ENHO FNDC4 TMEM190 BMP1 RIN1 MYOC BMP2 ANGPTL4 HOMER3 PLEK2 ERFE PAPPA ITGB6 DKK3 DGKA FADS2 CNTFR SLC47A1 P2RY6 DRGX CENPM TGFBI JADE1 ADAMTS1 LAMB3 PAFAH1B3 P3H2 ACOT7 ZNF566 TMTC2 PTGIS NGF WSCD2 CDCA5 CENPC ZNF345 NOTUM CCDC71L PFKFB4 TPRG1 PADI4 HAPLN3 ISM2 POMGNT1 MAPKAPK2 LOXL2 BDKRB1 TTLL12 CYP4V2

Column: 13075_2025_3480_MOESM1_ESM.docx-2-Gene
Genes (427): HLX HAVCR2 NHSL2 ALOX5AP MFSD2A CAPN1 LAT2 GUCY1A2 HLA-DPA1 TENM4 RFTN1 VMP1 CRTAP PRKX PTAFR RASGEF1B NRXN3 CD69 IL13RA2 ARHGAP18 LGALS9 EBF2 EPHB2 MRAP2 GFRA2 MMP19 PRSS23 TRPM2 CD33 CCL2 MMP2 DAPP1 SEMA3C IL21R GLIPR2 VSIG4 RGS1 FANCF CD93 CFP CYTH4 TSHZ2 CDC42EP2 TFEC DIPK1B NPR2 NLRP3 FERMT3 HLA-DQB1 CD180 ARL4C AGAP2 PGM5 SCARF1 PLEKHS1 CARD10 TP53I11 PLEKHO1 ADAM33 LY86 CD163 SLC1A3 FABP5 PLEKHG5 ARHGAP45 PXYLP1 IGSF6 PLK2 SERPINF1 ARHGAP15 RBM47 BNIP3 TWIST1 SPINT2 IRF1 MNDA OAS1 CCL8 SLC11A1 ABCC3 PDLIM1 RIT1 POPDC3 TTYH3 TMEM51 CXCL1 TSPAN15 RND3 HMGA2 SMOC2 APBB1IP SH2B3 HLA-DRB5 MKRN2 MAN1C1 EGFL6 CDH11 PTGFR ADGRA2 TCIM CCR1 LPAR5 CD248 NOSTRIN OLFML2A RNASE6 IRF8 TGFBR2 SCD5 MS4A6A LCP2 QTMAN TPST2 HOPX NELL1 FCGR3A HLA-DQA1 CD300E SMO F2R EVI2B SIX3 PHLDB2 SNCAIP PAWR LST1 RTN4RL2 HDAC7 LILRB5 FGR HECW2 CMC2 LGALS3BP FPR1 IFI44 MECOM SLA ZEB2 CD300C MARCKS ZC3H12D CYBB AK4 CHN1 EPHA2 ADGRE2 SELENON ECE1 AMIGO1 EBF3 CHMP4C KCTD12 GPC4 HSPA12B SLC16A6 ITGAM MSR1 FGF10 GPR27 SAMHD1 DUSP5 SLC2A3 SHISAL1 HLA-DRA FMNL3 ADAMTS12 KCNQ1 SNED1 CDH2 VSTM4 ITGAX PILRA PLPBP LAIR1 FGD2 COLGALT2 PODXL CASP1 CHST10 PARP15 TMEM229B CDYL2 IRAG1 LRRC32 CXCL2 FYN HS3ST2 TMSB4X FURIN LDHA RAB27B CACNA1C SPRY1 TNFAIP2 TBX2 FBP1 AGRN TSPAN18 CNN2 CCND1 MTSS1 PODN SNPH PLAU RAB11FIP5 SLIT3 PARP8 USP2 SERPINA5 RUNX1T1 FHOD3 GAS2L3 AQP3 TSPAN9 TSPAN11 SLC25A25 SNX2 OSM GALNT18 CLEC7A TBC1D9 SHANK1 PNMA2 FAM20A KIAA1217 CH25H SUCNR1 ARHGAP4 MYCT1 IL10RA FCGR1A FBXO10 SOCS3 SLCO2A1 TMED4 TRIM22 PSMB10 RCC2 GJB2 TBXAS1 TBC1D2 PLEK TREM2 GPR183 CARD16 HLA-DRB1 GIMAP6 CYTIP DMP1 LPAR6 HMOX1 ALOX5 ANGPT1 IL4R C1QA FAS CCL3 TNFSF9 OLFML3 COL4A2 JUN RENBP FBLIM1 EXT1 GREM2 ZBTB18 SELPLG NRN1 TLR2 LOXL3 ADAM19 LIMK2 TIPE1 DYNLL2 CD4 LEF1 CIT CRYBG1 SFRP1 C3AR1 TAGLN SAT1 TPD52 LAMA4 SERPINA1 ATP1B1 STK17B DISC1 STON2 NOD2 SATB2 LRRC25 SEMA6B MRC1 MS4A4A AQP1 DAPK1 DOCK10 SQOR DLL4 OSBPL1A COL5A3 ATF3 TRAK1 NCF4 MSC PRSS36 ADAMTS7 NCF2 MS4A7 MYO1G CDH15 HAS1 GPNMB CCL5 CYTH3 UNG SLIT2 C1QC FPR3 PLXDC1 FMOD ADAMTSL1 TTC7B RBP7 PMAIP1 BAK1 NCKAP5 CILP SRPX2 NID1 IFI16 GGT5 ABLIM3 CD28 ZNF843 WBP1L ARHGAP9 CDKN1A MPEG1 TLR8 PTPRC SH3PXD2B PPFIA2 AIF1 PEAR1 ANPEP LAPTM5 GIMAP4 ZDHHC7 IL18 CACNA1G IKZF1 LNP1 FOSL1 GNA15 ADAMTS4 PLXNA4 TBX3 BLNK PIK3R5 BDKRB2 EMILIN2 SYNE3 MYH11 S1PR3 MARCO FOS ADCY7 SUSD1 LAMB1 IGSF10 TSPYL5 SLFN11 KCNMB1 PENK TNF HHIPL1 ZFP36 SLCO2B1 CHN2 PDGFRB POPDC1 DOCK2 GAB3 STARD8 EYA2 ARHGAP28 FHAD1 TASL CSF2RA HES6 GALM NOTCH1 P2RY13 ALDH1A1 SULF2 OLFML1 SIGLEC1 ACVRL1 CXCL8 FOSB KCNJ6 TIAM1 HCK PID1 QPRT VEGFC FGF7 NES TREM1 LAMA3 ACOX2 ELFN1 EMB CASP4 OSBPL6 CXCL3 NRXN2 CD53 CYRIB MX2 NRIP3 BTK TAMALIN PLEKHA2 ZC3H12A

Column: 13075_2025_3480_MOESM1_ESM.docx-2-Ensembl_ID
Genes (429): PHLDB2 CDH2 ZC3H12A OLFML1 TFEC PRKX OSBPL1A EVI2B RTN4RL2 LAMA4 GPR183 TRPM2 FOS COL4A2 ARHGAP15 AQP1 ARHGAP4 CD300E SPNS2 TSHZ2 CYTIP ADGRA2 IFI44 OAS1 LAT2 HMGA2 ABLIM3 TGFBR2 CLEC7A AGAP2 FHOD3 PODN PLEKHS1 FBXO10 DOCK2 LAPTM5 HAVCR2 ATF3 USP2 FCGR3A CCND1 CASP4 FYN AK4 PTGFR TSPAN11 FOSL1 SNPH NCF2 GIMAP4 GAB3 TAGLN QPRT FGR BNIP3 PIK3R5 LIMK2 DISC1 LAMA3 SQOR SLC2A3 PLXDC1 KIAA1217 PTAFR PARP15 C1QC OLFML2A LAIR1 SCARF1 TNF GUCY1A2 MMP2 ADAMTS7 GREM2 C1QA HLA-DQB1 CHST10 FANCF SMO EBF2 NOTCH1 ACOX2 TIAM1 FBP1 MX2 HES6 CD163 EPHA2 SHANK1 MECOM CD53 TP53I11 NLRP3 POPDC3 OLFML3 FABP5 ALOX5AP PARP8 ARHGAP45 IKZF1 GALM ZDHHC7 STK17B S1PR3 SERPINF1 HDAC7 VSTM4 SLA PLEKHO1 CXCL2 SEMA6B MMP19 FERMT3 C3AR1 LRRC32 EPHB2 SOCS3 PSMB10 CCL5 AGRN TBX2 EXT1 MSC FGF7 HHIPL1 NRIP3 NHSL2 IL13RA2 PNMA2 GJB2 ARHGAP9 CCL2 ZFP36 CXCL1 COL5A3 DUSP5 PODXL TRIM22 SNX2 SFRP1 TLR2 PENK SLC1A3 CHN2 APBB1IP NRN1 CCL3 AIF1 DLL4 P2RY13 CCR1 PPFIA2 COLGALT2 HLA-DQA1 IGSF6 ADAM33 HLA-DRA MS4A7 MKRN2 ZC3H12D JUN IRF8 TNFAIP2 ALOX5 SLC16A6 CASP1 IL10RA MAN1C1 EYA2 DAPP1 FGF10 QTMAN SNED1 DIPK1B SEMA3C ADAMTSL1 SELENON CRYBG1 GAS2L3 ZEB2 SELPLG ARL4C CDC42EP2 PTPRC MSR1 SH3PXD2B CD4 GPNMB TREM2 PDGFRB SYNE3 NCF4 PLEKHG5 LGALS3BP LILRB5 TBX3 LAMB1 CD93 CD28 IL21R LPAR5 TBXAS1 ADAM19 PLEK GNA15 MFSD2A GPC4 EBF3 AMIGO1 FGD2 NES TSPAN9 SIX3 PLPBP TBC1D2 CNN2 PLXNA4 SCD5 NCKAP5 RAB27B TBC1D9 EMB MYO1G SLCO2B1 CDKN1A CYTH3 STON2 TMSB4X TNFSF9 RIT1 STARD8 FHAD1 CIT SLIT2 IRF1 ECE1 NRXN3 CYBB HLA-DRB5 LGALS9 KCNQ1 CDYL2 TENM4 KCTD12 PAWR SLC25A25 CYTH4 RFTN1 VEGFC SIGLEC1 OSM SHISAL1 MARCO RBM47 CD180 HECW2 FPR3 HOPX RND3 TMEM229B RASGEF1B ALDH1A1 RNASE6 CRTAP RGS1 ANGPT1 HCK NRXN2 GLIPR2 CYRIB SNCAIP EMILIN2 PRSS36 TSPYL5 LDHA GPR27 NOD2 PEAR1 CCL8 SERPINA5 CACNA1G FURIN ADAMTS4 MS4A6A ITGAX HS3ST2 RCC2 BAK1 MYH11 CD300C TSPAN15 SLIT3 TTC7B BDKRB2 ARHGAP18 ACVRL1 RUNX1T1 TAMALIN FPR1 BTK IGSF10 TREM1 MPEG1 TMEM51 GALNT18 CXCL8 CACNA1C WBP1L VMP1 FAM20A ELFN1 FCGR1A CHMP4C SLCO2A1 SERPINA1 CD248 VSIG4 LCP2 IL18 HLA-DPA1 SH2B3 KCNJ6 RAB11FIP5 SAT1 CDH11 F2R KCNMB1 AQP3 NELL1 ABCC3 CXCL3 LY86 PDLIM1 LOXL3 PLK2 TRAK1 HMOX1 FAS CARD16 DAPK1 PGM5 CD33 TASL CHN1 MNDA FOSB RBP7 IRAG1 LRRC25 TWIST1 CFP MRC1 SLC11A1 LPAR6 TIPE1 ADGRE2 TSPAN18 DMP1 HAS1 RENBP GIMAP6 MARCKS SRPX2 SLFN11 SUSD1 LNP1 CSF2RA PLEKHA2 CD69 TPST2 UNG TTYH3 NID1 NOSTRIN FBLIM1 IL4R GFRA2 NPR2 LEF1 ITGAM TCIM HLX CMC2 CILP CARD10 OSBPL6 SATB2 TMED4 POPDC1 GGT5 SULF2 FMOD SMOC2 PMAIP1 MS4A4A PLAU PID1 CAPN1 ZBTB18 EGFL6 HLA-DRB1 PRSS23 ATP1B1 MTSS1 BLNK ZNF843 ADCY7 ARHGAP28 PILRA CH25H SPRY1 MYCT1 DOCK10 PXYLP1 IFI16 SAMHD1 LOC102724428 TLR8 HSPA12B SUCNR1 CDH15 LST1 TPD52 DYNLL2 MRAP2 FMNL3 ANPEP ADAMTS12 SPINT2

Column: 13075_2025_3480_MOESM1_ESM.docx-6-1; 13075_2025_3480_MOESM1_ESM.docx-7-1; 13075_2025_3480_MOESM1_ESM.docx-8-1
Genes (16): IL11 RUNX2 PAPPA POSTN IL11RA ADAMTS5 IGFBP5 MMP13 COL2A1 COL6A3 FN1 GDF5 P3H2 EPAS1 IGFBP4 ACAN

Column: 13075_2025_3480_MOESM1_ESM.docx-9-Unnamed_1
Genes (11): IL11RA ACAN COL2A1 POSTN RUNX2 FN1 IL11 GDF5 EPAS1 MMP13 ADAMTS5
